Paper: PMC8290170
Gene lists read by software from the paper's tables and supplementary files (Rummagene). Names were converted to human gene symbols, whatever the organism studied; row order is not kept.

Column: fgene-12-697085.nxml--Gene
Caption: were detected in 33/69 patients (47.8%), and these variants encompassed 10 distinct genetic disorders (**Table 2**)  Pathogenic or likely pathogenic variants detected by targeted exome sequencing*ACEHNF1BNPHP1INVS (NPHP2)NPHP3NPHP4IQCB1 (NPHP5)WDR19UMOD
Genes (7): ACE, HNF1B, NPHP1, NPHP3, NPHP4, UMOD, WDR19

Column: Table_1.XLSX-gene_list-renal_hypoplasia_dysplasia-related_genes
Caption: to be associated with renal hypodysplasia and 118 genes associated with cystic kidney diseases (**Supplementary Table 1**)  List of genes list associated with renal hypodysplasia and cystic kidney diseases  Click here for additional data file
Genes (131): ACE, AGT, AGTR1, AHI1, ALMS1, AMER1, ANOS1, AR, ARL13B, ARL6, B3GLCT, B9D2, BBS1, BBS10, BBS12, BBS2, BBS4, BBS5, BBS7, BBS9, BICC1, BMP4, BMP7, BSCL2, CC2D2A, CCDC28B, CCNQ, CD151, CD96, CDC5L, CDKN1C, CEP290, CHD7, DCDC2, DHCR7, DIS3L2, DYNC2H1, ESCO2, ETFA, ETFB, ETFDH, EVC, EVC2, EYA1, FAN1, FANCA, FANCD2, FANCE, FGF10, FGF8, FGFR1, FGFR3, FOXC1, FRAS1, FREM2, GLI3, GLIS2, GPC3, GRIP1, HOXD13, HSD17B4, IFT122, IFT140, IFT43, IFT80, INPP5E, INVS, IQCB1, ITGA3, JAG1, JAM3, KAT6B, LMNA, LRP4, MKKS, MKS1, MUC1, NEK1, NEK8, NIPBL, NOTCH2, NPHP1, NPHP3, NPHP4, NSDHL, OFD1, PEX1, PEX5, PIGA, PIGL, PIGN, PIGT, PIK3R2, PKD1, PKD2, PKHD1, PMM2, PORCN, PROKR2, PTEN, PTPN11, RAI1, RECQL4, ROR2, RPGRIP1L, SALL4, SDCCAG8, SEMA3A, SEMA3E, SF3B4, STRA6, TCTN3, TMEM138, TMEM216, TMEM231, TMEM237, TMEM67, TP63, TRIM32, TSC1, TSC2, TTC21B, TTC8, UMOD, WDPCP, WDR19, WFS1, WNT3, XPNPEP3, ZMPSTE24, ZNF423
